Paper: PMC8384175 (part 6 of 12)
Source: Rummagene, which extracts columns of genes from supplementary tables. Genes are given as human symbols even where the study used another organism, and not in the table's order.

Column: pcbi.1009224.s006.xlsx-LUAD-Unnamed_7
Caption: Selected samples and features.(XLSX)  Click here for additional data file
Genes (1914): AACS AARSD1 AASDHPPT ABCA9 ABCB7 ABCC8 ABCC9 ABCD1 ABHD12 ABITRAM ABT1 ACAN ACBD3 ACBD5 ACD ACER1 ACOT12 ACOT9 ACOX2 ACRBP ACSL4 ACSM5 ACTA1 ACTL10 ACTL6B ACTN4 ACTR1A ACTRT2 ADAM10 ADAM32 ADAMTS16 ADAMTS2 ADAMTS5 ADAMTSL2 ADAMTSL3 ADCY4 ADCY8 ADCY9 ADCYAP1 ADD2 ADGRA3 ADGRF5 ADGRG2 ADH1B ADH4 ADH6 ADRA1D ADRA2C AFDN AGAP1 AGBL1 AGR3 AGTR1 AHSP AIFM1 AIM2 AJAP1 AK9 AKAIN1 AKAP10 AKAP13 AKR1E2 AKTIP ALX1 ALX4 AMBP AMER1 AMER2 AMMECR1 AMOT AMPD3 AMZ2 ANG ANGPTL2 ANKRD13B ANKRD16 ANKRD23 ANKRD33B ANKRD39 ANKRD45 ANKRD60 ANKRD65 ANKUB1 ANO3 ANXA8L1 ANXA9 APCS APEX2 APLN APLNR APOH APOO APOOL AQP1 ARAF ARF6 ARFGAP1 ARHGAP4 ARHGAP8 ARHGEF3 ARHGEF9 ARL11 ARL4C ARMC8 ARMCX1 ARMCX2 ARMCX3 ARMCX4 ARMCX5 ARMCX6 ARPC1B ARSD ASB18 ASB9 ASTN1 ATAD3C ATG4A ATG4D ATL2 ATP13A3 ATP6AP1 ATP6AP2 ATP6V0A4 ATP7A ATRX ATXN7L1 AUNIP AURKAIP1 AVPR1A B3GALT5 B4GALT7 BABAM2 BAIAP2L2 BAIAP3 BANF1 BARX1 BAZ1B BCAN BCAP31 BCHE BCL2L15 BCL2L2 BCL9L BCOR BCORL1 BEND4 BEX2 BEX3 BEX4 BEX5 BHLHA9 BHLHE23 BHMT2 BLM BOK BORA BPHL BPIFB2 BPIFB6 BRCC3 BRD2 BRINP1 BRWD3 BST1 BSX BTK BTN1A1 BTN3A2 C10orf53 C11orf87 C12orf43 C12orf60 C16orf95 C1GALT1C1 C1QL2 C1QTNF6 C1orf116 C1orf162 C1orf87 C1orf94 C2CD4C C2orf76 C4BPA C4orf33 C4orf46 C6orf58 C8orf88 CA14 CABP7 CACNA1E CACNB2 CACNG3 CACNG8 CADPS CALB1 CALCA CALCB CALHM3 CALM3 CAMTA1 CAPN9 CASK CASP2 CASR CASS4 CATSPERT CBLN1 CC2D1B CCDC14 CCDC146 CCDC150 CCDC160 CCDC172 CCDC181 CCDC190 CCDC22 CCDC30 CCDC42 CCDC50 CCDC60 CCDC9 CCK CCKBR CCL11 CCL13 CCL14 CCL16 CCL18 CCL3 CCL4L1 CCL8 CCN6 CCNQ CD1A CD1C CD244 CD300E CD53 CD5L CD69 CD81 CD8B CD99L2 CDC34 CDC42EP4 CDC73 CDCA4 CDH13 CDH18 CDH20 CDH22 CDH3 CDH8 CDH9 CDKL3 CDKL5 CDX2 CEACAM19 CELF3 CEMIP2 CENATAC CENPI CENPN CEP170B CEP97 CERK CES1 CES3 CES5A CETN2 CFAP141 CFAP418 CFAP47 CFAP90 CFD CFTR CGREF1 CHAT CHD6 CHEK2 CHFR CHI3L1 CHIC1 CHM CHMP1A CHODL CHP2 CHRDL1 CHRDL2 CHRFAM7A CHRM2 CHRNA6 CHST7 CHST8 CIDEA CIDEC CIITA CIPC CISD2 CIT CLDN10 CLDN17 CLDN18 CLDN8 CLEC2L CLEC3A CLMP CLVS2 CLXN CMA1 CMC2 CMC4 CMKLR2 CMTR2 CNBD1 CNEP1R1 CNGB3 CNIH1 CNKSR2 CNR1 CNTN6 CNTNAP2 COG2 COG4 COL11A1 COL14A1 COL26A1 COL4A1 COL4A2 COL4A5 COL4A6 COL6A5 COL6A6 COMMD5 COMP COX14 COX7B COX7B2 CPEB1 CPLX1 CPLX2 CPM CPNE5 CPXCR1 CPXM1 CR1L CRACDL CRB3 CRCT1 CREB3L1 CREBBP CRELD2 CRH CRHR1 CRMP1 CRYGD CSK CSMD1 CSMD2 CSRNP3 CST11 CST4 CST7 CST9L CSTF2 CTBP2 CTPS1 CTSG CTTNBP2NL CUL4B CUX2 CWH43 CXCR5 CXorf58 CYB5R3 CYB5R5 CYP26C1 CYSRT1 CYTIP CYTL1 DACH2 DAZAP2 DBF4B DBI DBNDD2 DBX1 DCANP1 DCD DCHS2 DDO DDX19A DEF8 DEFB104B DEFB106A DEFB106B DEFB110 DEFB115 DEFB116 DEFB123 DEFB125 DEFB126 DENND5A DGAT2L6 DGKD DGKI DHTKD1 DHX15 DHX35 DIO3 DISP1 DKC1 DKK2 DLG3 DLG5 DLX1 DLX6 DNAAF2 DNAAF6 DNAH1 DNAJA1 DNAJC5B DNAL1 DNASE1L1 DNASE1L2 DNLZ DNPH1 DOCK11 DOCK9 DOK2 DOK6 DOP1B DPM1 DPYSL4 DRC5 DRD2 DSC3 DSCAM DUS2 DUSP9 DXO DYNLT3 EAPP EBF1 EBLN1 EBP ECT2 ECT2L EDA EDA2R EDN3 EEA1 EEPD1 EFCC1 EFHC2 EFNB1 EGF EGR1 EGR4 EHF EID3 EIF1AD EIF2A EIF2AK2 EIF4E1B ELF4 ELF5 ELK1 ELK3 ELOVL2 ELP1 EMD EMILIN3 EN1 ENOX2 EOLA1 EOLA2 EPCAM EPHB6 EPN1 ERC1 ERCC6L ERICH3 ESRRG ETFDH ETS1 EVI2B EVX1 EXOSC5 EYA2 EYA4 F2RL3 F8 F8A1 FAAH2 FAM120C FAM156A FAM161A FAM163A FAM169A FAM180A FAM181B FAM199X FAM3A FAM43B FAM50A FAM78B FAM89A FANCB FANK1 FAXDC2 FBN2 FBXL6 FBXL7 FBXO22 FBXO34 FBXO39 FBXW8 FCER1A FCN1 FCRL1 FCRL2 FCRL3 FCRL4 FCRLA FERD3L FERMT1 FFAR3 FGD1 FGD5 FGF11 FGF13 FGF6 FGR FIG4 FIGLA FLG FLG2 FLNA FLRT2 FLT3 FMN2 FMR1 FNDC1 FOXB2 FOXC2 FOXD1 FOXI2 FOXO4 FPR3 FREM3 FRMD4B FRZB FSHB FSHR FTSJ1 FUNDC2 FUOM FUT9 FXYD3 FZD10 G6PD GAB3 GABRA4 GAD2 GAL3ST3 GALNT17 GALNTL6 GALR1 GASK1B GATA2 GATA3 GATA4 GBX2 GDF10 GDF6 GDI1 GDNF GFOD2 GGA1 GGN GGT6 GIMAP1 GIMAP5 GIMAP6 GIMAP7 GIT1 GJD2 GK GLA GLIS1 GLRA2 GLYAT GMFG GML GNB1 GNG4 GNL3L GPC4 GPD2 GPKOW GPR132 GPR149 GPR160 GPR173 GPR27 GPR34 GPR39 GPR6 GPR75 GPR83 GPR88 GPX5 GPX8 GRAMD2B GRAP2 GREM1 GRIA2 GRIA4 GRIK3 GRIK4 GRIN1 GRIN2B GRIN3A GRIPAP1 GRK2 GRM1 GRM5 GRP GRXCR1 GSC2 GSTA1 GSTA5 GSTM1 GSX1 GUCY2D GYPC H1-1 H2AC1 H2AC25 H2BC1 H2BC26 H2BC5 H2BC9 H2BW2 H3-7 H3C4 H3C7 H3C8 H4C6 HAL HAND2 HBA2 HBB HBE1 HBEGF HBM HBP1 HBQ1 HBS1L HCAR3 HCCS HCFC1 HCN1 HCRTR2 HDAC6 HDAC8 HDX HEPACAM HEPN1 HGF HGSNAT HIF3A HIVEP2 HLX HMGB3 HMGCL HMGN5 HMGXB3 HMX2 HMX3 HNF1A HNRNPD HNRNPH2 HOATZ HOXA1 HOXA13 HOXA6 HOXB7 HOXB8 HOXC11 HOXC13 HOXC9 HOXD11 HOXD13 HPRT1 HPSE2 HRH1 HRNR HS3ST3A1 HSCB HSD17B10 HSD17B14 HSD3B1 HSDL2 HSH2D HSPA12A HSPA1B HSPB1 HSPB6 HTATSF1 HTR1A HTR1B HTR4 HUWE1 HYCC2 ICMT ID1 IDH3G IDS IFFO1 IFITM1 IFITM2 IFRD1 IFT20 IGBP1 IGDCC3 IGF1 IGF2 IGFL2 IGFLR1 IGSF1 IGSF11 IGSF21 IKBKG IKZF1 IKZF4 IL13RA1 IL18RAP IL1RAPL1 IL1RAPL2 IL20RA IL21R IL31RA INA INPP5B INS INSM1 INSYN2B INTS6L IPPK IQGAP2 IQGAP3 IQSEC1 IRF4 IRS4 IRX1 IRX4 ISL1 ISL2 IST1 ISY1 ITGA4 ITGA8 ITGAX ITIH5 ITPRIPL1 IVL IYD IZUMO1 IZUMO2 JADE3 JAM3 JPH4 KAT2B KBTBD12 KBTBD3 KCNA1 KCNA4 KCNA7 KCNB1 KCNE4 KCNH5 KCNH7 KCNIP1 KCNK17 KCNK18 KCNK2 KCNK9 KCNQ2 KCNS1 KCNS2 KDELR2 KDELR3 KEL KGD4 KIAA1217 KIAA1549L KIF1A KIF26B KIF2B KIF4A KIF5A KIFC2 KIR2DL4 KLF10 KLF14 KLF8 KLHDC7A KLHL13 KLHL15 KLHL35 KLHL42 KMT2C KNTC1 KPLCE KPNA7 KRABD4 KRT1 KRT222 KRT40 KRT73 KRT8 KRTAP12-1 KRTAP13-1 KRTAP3-1 KSR1 LACRT LAGE3 LAIR1 LAMB1 LAMB3 LAMP2 LANCL2 LANCL3 LARP4 LAS1L LBHD1 LCE1A LCE1B LCE2B LCE2C LCE2D LCE3A LCE3E LCE4A LCE5A LCE6A LCMT1 LCOR LDHAL6A LDOC1 LEFTY2 LELP1 LGALS2 LGALS8 LHCGR LHFPL3 LHFPL4 LHX1 LHX2 LHX8 LIMA1 LIME1 LIN7A LMBR1L LMO2 LONRF3 LPAR3 LPAR4 LPP LRIG2 LRRC31 LRRC69 LRRC7 LRRC8E LSM6 LTBP1 LYNX1 MAB21L3 MAB21L4 MAGEB18 MAGEB6 MAGEC1 MAGEC2 MAGED1 MAGED2 MAGEE1 MAGEH1 MAGI1 MAGT1 MAJIN MAL MAMLD1 MAOA MAOB MAP3K15 MAP4K1 MAPK15 MAPT MASTL MATK MATN4 MBNL3 MBTPS2 MC4R MCF2 MCHR2 MCOLN1 MCRS1 MCTS1 MDFIC MDGA2 MECP2 MED12 MEFV MEGF10 MEI1 MEIOB MEIOC MEOX2 MFHAS1 MIA2 MID1 MID1IP1 MID2 MKLN1 MLLT6 MLNR MMD2 MMGT1 MMP26 MMRN1 MNMIP1 MOCS1 MOCS3 MOGAT3 MORC2 MORC4 MORF4L2 MOS MOSPD1 MOSPD2 MPP1 MPPED2 MPV17L MRGPRG MROH9 MRPL17 MRPL44 MRPS23 MRRF MRS2 MRTFA MS4A2 MS4A3 MS4A4A MS4A6A MS4A8 MSC MSGN1 MSL3 MSLN MSN MT1G MT1H MT3 MTCP1 MTM1 MTMR1 MTMR11 MTMR12 MTMR8 MTPN MUC5AC MVP MXRA5 MYH4 MYH6 MYL1 MYL10 MYO18A MYO1G MYOD1 MYOM3 MYORG MZT1 NAA10 NAA30 NAALAD2 NADK NANOS1 NAP1L2 NAPG NCBP2L NCF4 NCKAP1L NDC1 NDP NDUFA1 NDUFAB1 NDUFB11 NDUFB3 NDUFC1 NDUFS7 NECAB1 NECAB3 NECAP1 NEDD4L NEFL NEFM NEUROD1 NEUROD4 NEUROD6 NEUROG1 NEXN NF1 NHS NIBAN2 NID2 NINJ2 NIPAL3 NIPAL4 NISCH NKAP NKRF NKX2-2 NKX2-3 NKX2-4 NKX6-2 NLGN4Y NLRP10 NLRP6 NME4 NOC2L NONO NOP16 NOS1 NOSIP NPBWR1 NPBWR2 NPRL2 NPTX2 NPY NPY5R NR0B2 NR2E1 NRBP1 NRK NRN1L NRSN1 NSDHL NT5C3A NTSR1 NTSR2 NUDT15 NUDT2 NUGGC NUP43 NUP50 NUP62CL NUPR1 NUS1 NWD2 NXPH1 NXPH2 NXT2 OC90 OCRL OGDH OGT OLFM4 OLIG2 ONECUT1 OOSP2 OPCML OPHN1 OR10A2 OR10G4 OR10G9 OR10J1 OR10J5 OR10K2 OR10P1 OR10T2 OR10V1 OR10W1 OR11H6 OR11L1 OR13C3 OR13F1 OR14A16 OR14C36 OR14I1 OR1C1 OR1S2 OR2A14 OR2A2 OR2A5 OR2AG1 OR2AT4 OR2B11 OR2D2 OR2F1 OR2G2 OR2G3 OR2G6 OR2L2 OR2M2 OR2M3 OR2M4 OR2M7 OR2T1 OR2T12 OR2T3 OR2W1 OR3A2 OR3A3 OR4A47 OR4D1 OR4D11 OR4D5 OR4D6 OR4K17 OR4K2 OR4S1 OR51A7 OR51B2 OR51B5 OR51D1 OR51E2 OR51F1 OR51G1 OR51I1 OR51M1 OR51T1 OR51V1 OR52A1 OR52B2 OR52E2 OR52N1 OR52N2 OR52R1 OR56A1 OR56A3 OR56B1 OR5A1 OR5AN1 OR5AR1 OR5AU1 OR5B12 OR5B2 OR5H15 OR5M9 OR5P3 OR5T1 OR5T2 OR5W2 OR6B2 OR6C74 OR6K2 OR6K3 OR6K6 OR6N1 OR6N2 OR6T1 OR6V1 OR6Y1 OR7D2 OR7D4 OR8B2 OR8B3 OR8B4 OR8B8 OR8D1 OR8H2 OR8I2 OR8U1 OR8U3 OR9A2 OR9A4 OR9G4 OSBPL6 OSR2 OSTM1 OTOP1 OTUB1 OTUD5 OTX2 OVCH1 P2RX7 P2RY10 P2RY4 PABIR1 PABIR2 PABIR3 PABPC5 PAK3 PAMR1 PAPLN PAQR4 PARD6B PARP12 PARS2 PATE1 PATE2 PAX1 PAX5 PAX6 PAX7 PAX8 PAX9 PBDC1 PCDH8 PCDHB13 PCDHGB6 PCK1 PDE1C PDE4B PDE4C PDHA1 PDK3 PDZD11 PDZRN3 PDZRN4 PEX11A PEX16 PEX5L PF4 PFKFB1 PGAM1 PGAM2 PGAP1 PGK1 PGK2 PGRMC1 PHACTR3 PHC2 PHETA2 PHF6 PHF8 PHKA1 PHKA2 PHOX2A PHYHIPL PI15 PI4K2B PIGA PIH1D2 PIM2 PIN4 PJA1 PKD2L2 PKN2 PKP1 PKP2 PLA2G4F PLAA PLD1 PLEKHG7 PLEKHS1 PLGRKT PLP2 PLPPR5 PLTP PLXNA4 PLXNC1 PNLIP PNPLA2 PNPLA8 PNRC2 POLA1 POLR2H POMC PON1 PORCN POSTN POTEF POU3F3 POU4F1 POU4F2 POU4F3 POU5F1 POU6F1 PPAT PPDPFL PPEF1 PPM1D PPM1K PPP1CA PPP1R14A PPP1R37 PPP1R3F PPP2R2B PQBP1 PRAF2 PRAMEF12 PRAMEF2 PRDX4 PRICKLE2 PRICKLE3 PRKCB PRLR PRMT5 PRMT8 PROCA1 PROM1 PRPF31 PRPH PRPS1 PRPS2 PRRG1 PRSS1 PRSS21 PRSS58 PSG1 PSG11 PSG9 PSMA6 PSMD10 PSMD12 PSMD14 PSORS1C2 PTCD2 PTF1A PTGDR PTGIS PTPA PTPN22 PTPN7 PTPRCAP PTPRN PVRIG PWWP3B PYCARD PYDC1 PYDC2 PYHIN1 QKI QRFPR R3HDM1 RAB11FIP4 RAB17 RAB21 RAB33A RAB33B RAB39B RAB3IP RAB40C RAB6C RAB9B RADX RAI2 RALGPS1 RALYL RAMP3 RANBP17 RAP2C RAX RBBP6 RBBP8NL RBKS RBM10 RBM18 RBM3 RBM41 RBMX RBMX2 RBMXL2 RBPMS RCE1 RCN1 RCN3 RDH5 REEP5 REG1A REG1B REG3G RENBP REPS2 REXO2 RFC5 RFTN2 RFX4 RFX8 RGS10 RGS7 RHOBTB2 RHPN1 RIC3 RIF1 RIMS2 RIPK2 RIPPLY2 RIPPLY3 RLIM RMDN2 RNASE4 RNASE6 RNF112 RNF113A RNF128 RNF157 RNF6 RNH1 ROGDI ROM1 RP2 RPGR RPGRIP1 RPL10 RPL36A RPL39 RPLP1 RPS11 RPS4Y1 RPS6KA3 RPS6KA6 RRAGB RSL24D1 RSPH10B RSPO2 RSPO4 RTKN RTL5 RTL8A RTL8B RTL8C RTL9 RTN1 RUNX1 RUSC1 RWDD4 RXFP3 RYR2 RYR3 S100A10 S100A12 S100A16 S100A7 S100P S1PR2 SALL1 SALL2 SAMD14 SAMD3 SAR1B SAT1 SCARA5 SCEL SCG3 SCML1 SCML2 SCNN1B SCUBE1 SCUBE3 SDSL SEC23B SEC61A1 SEC61A2 SEMA4C SERP2 SERPINA6 SERPINB10 SERTM1 SEZ6 SFRP1 SFRP2 SFXN5 SGMS1 SH2D2A SH3BGRL SH3BP2 SH3KBP1 SH3PXD2A SH3TC2 SHARPIN SHE SHISA6 SHISA9 SHOX2 SHROOM4 SIAH3 SIGLEC14 SIGLEC8 SIM2 SIRAL1 SIRPD SIX3 SIX6 SKAP1 SKOR1 SLA2 SLAMF6 SLC10A2 SLC10A3 SLC15A1 SLC16A2 SLC18A2 SLC18A3 SLC22A16 SLC23A2 SLC24A2 SLC25A14 SLC25A15 SLC25A28 SLC25A34 SLC25A43 SLC25A44 SLC25A5 SLC25A53 SLC26A1 SLC30A3 SLC32A1 SLC35A2 SLC38A11 SLC39A2 SLC39A4 SLC43A3 SLC6A1 SLC6A11 SLC6A15 SLC6A18 SLC6A2 SLC6A3 SLC6A5 SLC6A7 SLC6A8 SLC71A1 SLC7A10 SLC7A3 SLC8A3 SLC9A1 SLC9A3 SLC9A6 SLC9A7 SLC9C1 SLCO1B1 SLIT1 SLITRK1 SLITRK2 SLITRK6 SLK SMARCA1 SMCO4 SMIM10 SMLR1 SMS SMYD2 SMYD4 SNCA SNCB SNX12 SNX20 SOFU1 SORCS1 SORCS3 SOWAHC SOWAHD SOX11 SOX17 SOX18 SOX30 SOX7 SOX8 SP9 SPACA5 SPANXA1 SPANXN4 SPARC SPATA13 SPATA19 SPATC1L SPATS1 SPDEF SPHK2 SPHKAP SPIB SPIN2B SPIN3 SPIN4 SPIRE1 SPN SPOCK1 SPOCK2 SPP1 SPPL2C SPRR1A SPRR1B SPRR2A SPRR2F SPRR2G SPRR3 SPRR4 SRGN SRPK2 SRPX SSH3 SSR4 SSRP1 SSTR1 ST8SIA5 STAB1 STAC2 STAG1 STAG2 STAP2 STARD8 STAT5A STEEP1 STK26 STK3 STK39 STX1A STXBP2 STXBP5L SULT1A3 SULT4A1 SUMO2 SUN5 SUPT3H SUV39H1 SV2A SV2C SVEP1 SYCN SYN3 SYNDIG1 SYNDIG1L SYNE4 SYNGR3 SYNM SYNPO2L SYT10 SYT3 SYT6 SYT9 SYTL4 SYTL5 TAAR5 TAB3 TACC1 TACR3 TAF1 TAF11 TAF6 TAF9B TAFA5 TAGLN TAL1 TANGO6 TAS2R40 TAS2R60 TBC1D25 TBC1D7 TBC1D8B TBL2 TBR1 TBX18 TBX3 TBX4 TBX5 TCAIM TCEAL1 TCEAL3 TCEAL8 TCEAL9 TCF24 TCF7L1 TCHHL1 TCIM TCTN2 TDRD10 TDRD5 TDRP TECR TESPA1 TEX35 TEX55 TFAP2A TFE3 TFEB TFPI TGIF2LX TGIF2LY THBS4 THEMIS2 THOC2 THSD7B THY1 TIGD1 TIGD6 TIMD4 TIMM17B TIMM44 TIMM8A TINAG TINF2 TIPARP TIPE2 TJP2 TLDC2 TLX1 TLX2 TM6SF2 TMEM121B TMEM132B TMEM132C TMEM164 TMEM171 TMEM179B TMEM182 TMEM185A TMEM196 TMEM200A TMEM208 TMEM219 TMEM225 TMEM47 TMEM64 TMEM69 TMEM71 TMEM74B TMEM91 TMSB15B TMSB4X TNFRSF6B TNFRSF8 TNFSF14 TNNI3K TNR TOP6BL TOX2 TP53TG3D TPBGL TPSB2 TRAF2 TRAF3IP2 TRAPPC11 TRH TRIM14 TRIM17 TRIM42 TRIM48 TRIM67 TRIM72 TRMT2B TRMT5 TRPA1 TRPV4 TRPV5 TRPV6 TSC22D3 TSNAXIP1 TSPAN33 TSPAN6 TSPAN7 TSPYL2 TSPYL5 TSR1 TSR2 TTBK1 TTC6 TTC7B TTF1 TTYH1 TUBA4A TUBB6 TULP1 TWIST1 TXLNB TXNRD1 TYR UAP1L1 UBE2A UBE2D3 UBE2QL1 UBL4A UBQLN2 UBXN7 UCHL1 UCN UCN3 UGDH UNC5A UNC79 UNCX UPB1 UPF3B UPRT UQCC6 UQCR10 UQCRB URAD USP11 USP17L3 USP17L8 USP27X USP42 USP44 USP46 USP47 USP51 UTF1 UTP14A UTS2B UXS1 UXT VASH1 VAX1 VBP1 VCF2 VCPKMT VIPR2 VMA21 VMO1 VN1R2 VNN1 VSIG1 VSIG2 VSTM2A VSTM2B VSX1 VWA3A VWC2 WDR44 WDR45 WDR64 WDR7 WFIKKN2 WIF1 WNK4 WT1 WWC3 WWP2 XIAP XK XKR4 XKR6 XKRX XPO4 XYLT1 YEATS2 YIPF1 YIPF6 YME1L1 YWHAQ ZAR1 ZBTB33 ZBTB44 ZC2HC1C ZC4H2 ZCCHC12 ZCCHC14 ZCCHC18 ZCCHC2 ZDBF2 ZDHHC15 ZDHHC9 ZFP30 ZFP64 ZFR ZG16B ZIC2 ZIC5 ZKSCAN2 ZMAT1 ZMAT5 ZMYM3 ZNF135 ZNF154 ZNF180 ZNF182 ZNF23 ZNF236 ZNF257 ZNF275 ZNF280C ZNF282 ZNF285 ZNF329 ZNF404 ZNF41 ZNF418 ZNF449 ZNF454 ZNF471 ZNF492 ZNF518A ZNF518B ZNF573 ZNF630 ZNF667 ZNF668 ZNF674 ZNF677 ZNF711 ZNF714 ZNF735 ZNF75D ZNF774 ZNF80 ZNF804B ZNF81 ZNF814 ZNF835 ZNF875 ZRANB3 ZSCAN2 ZSCAN23 ZSCAN30 ZSCAN31 ZSCAN5A ZXDA ZXDB

Column: pcbi.1009224.s006.xlsx-LUSC-Unnamed_5
Caption: Selected samples and features.(XLSX)  Click here for additional data file
Genes (1842): A2ML1 AAGAB AAMP AARS1 AATF ABCA13 ABCA3 ABCC1 ABCC3 ABCC5 ABHD14B ABHD15 ABHD16A ABHD17C ABHD6 ABI1 ABI3 ABITRAM ABO ABTB3 ACAA2 ACAP2 ACAP3 ACBD5 ACKR1 ACP1 ACP3 ACSL3 ACTA2 ACTG2 ACYP1 ADA2 ADAM12 ADAM15 ADAM19 ADAM23 ADAMDEC1 ADAMTS1 ADAMTS12 ADAMTS2 ADAP1 ADAP2 ADAT2 ADAT3 ADCK1 ADGRA2 ADGRL2 ADH7 ADPRM ADPRS AEBP2 AFAP1L2 AFF1 AGFG1 AGK AGO3 AGR3 AGRN AHNAK2 AIF1 AJUBA AK2 AKAP17A AKR1B10 AKR1C1 AKR1C2 AKR1C3 AKR1E2 ALDH16A1 ALDH3A1 ALDH3A2 ALDH3B2 ALDH4A1 ALDH7A1 ALKBH1 ALKBH2 ALOX5AP ALYREF AMD1 AMER1 AMIGO1 AMN ANGEL2 ANGPTL2 ANKFY1 ANKRD13B ANKRD16 ANKRD50 ANOS1 ANP32B ANPEP ANXA6 ANXA8 ANXA8L1 APAF1 APBA2 APEX1 APEX2 APLN APLP2 APOBEC3D APOBEC3G APOBR APOL3 APOL4 AQP3 AQP4 AQP9 ARAP3 ARFGEF3 ARG2 ARHGAP4 ARHGAP5 ARHGAP9 ARHGEF12 ARHGEF25 ARHGEF26 ARID4B ARL10 ARL6IP5 ARMCX1 ARMCX2 ARMH3 ARPC2 ARPC5L ARRDC3 ARRDC4 ARSB ARTN ASB6 ASF1B ASIC1 ASPN ASS1 ATG16L2 ATG4B ATG4D ATIC ATP2B1 ATP2C2 ATP5F1B ATP6V1B2 ATP6V1E2 ATP9B ATRX AVEN AXL B3GALNT2 B3GNT3 B4GALNT1 B4GALNT3 BACH2 BAG2 BAG5 BARX1 BARX2 BASP1 BATF2 BBX BCAS4 BCKDHA BCL11B BCL2L12 BCL2L13 BCL9L BDKRB2 BEND7 BET1L BEX4 BEX5 BICC1 BICD2 BICRAL BLMH BLOC1S5 BMP2 BMS1 BNIP3 BNIPL BOD1L1 BORCS6 BRMS1L BSG BST2 BTBD7 BTN3A3 BUB3 C11orf71 C12orf75 C14orf132 C15orf40 C16orf89 C17orf107 C17orf75 C1QB C1QBP C1QTNF6 C2orf68 C3AR1 C4BPA C6orf136 C6orf62 C7 C9orf78 C9orf85 CA12 CA9 CACNA1B CACNA2D1 CACNA2D3 CADM1 CADPS2 CAPNS2 CAPZB CARD10 CARD11 CARNMT1 CAVIN2 CAVIN3 CBX1 CBX2 CC2D1A CCAR1 CCDC124 CCDC137 CCDC138 CCDC163 CCDC24 CCDC8 CCDC85C CCDC86 CCL11 CCL19 CCL20 CCN1 CCN2 CCN4 CCNB1IP1 CCND2 CCNL1 CCNL2 CCSAP CCT5 CD14 CD163 CD2 CD248 CD27 CD38 CD3E CD48 CD53 CD79A CDC123 CDH11 CDH13 CDH24 CDH26 CDHR1 CDK14 CDK4 CDK5R1 CDPF1 CEACAM1 CEACAM5 CEACAM6 CEBPB CEBPZ CECR2 CEMIP CENATAC CENPE CENPN CENPQ CENPV CEP131 CEP164 CEP290 CEP72 CERS3 CES1 CFAP20 CFAP251 CFH CFI CHAC2 CHAF1A CHD7 CHD9 CHL1 CHODL CHP1 CHST11 CHST2 CHST7 CHTF18 CHURC1 CIAO3 CIMAP1B CINP CIP2A CIRBP CKAP2 CKMT1A CKMT1B CLCN3 CLDN10 CLDN23 CLEC11A CLEC2L CLEC4A CLIC3 CLIC6 CLMP CMIP CMPK1 CNFN CNIH1 CNN1 CNN3 CNNM1 CNPPD1 CNTN1 CNTNAP2 CNTRL COA6 COCH COG4 COL10A1 COL11A1 COL12A1 COL15A1 COL16A1 COL18A1 COL28A1 COL4A6 COL5A1 COL5A2 COL5A3 COL8A1 COL8A2 COMP COQ3 COQ9 CORO1A CORO1C COTL1 COX15 COX16 COX6A1 COX8A COXFA4L2 CP CPA3 CPSF2 CPT1B CPVL CPXM2 CREB5 CREBRF CSDE1 CSF1R CST1 CST7 CSTB CTDSP1 CTHRC1 CTNNBIP1 CTNS CTSE CTSK CTTNBP2NL CWC25 CXCL1 CXCL12 CXCL14 CXCL17 CXCL2 CXCL8 CXCL9 CXorf38 CYBB CYFIP2 CYP2C18 CYP4F11 CYP4V2 CYP4X1 CZIB DAAM1 DACT1 DACT2 DAPK1 DAPL1 DBNDD1 DCAF5 DCLRE1C DCTPP1 DDAH1 DDIAS DDX3Y DDX49 DDX60 DDX60L DEFB1 DEMA1 DENND10 DENND1C DEPP1 DERL3 DGKE DGKQ DHX16 DHX34 DHX57 DIP2B DIPK1B DIS3L DLST DLX3 DMAC2L DMAP1 DMBT1 DMRT2 DMRT3 DMRTA1 DMRTA2 DNAJB2 DNAJC17 DOC2B DOK1 DOK2 DOLK DOLPP1 DPH1 DPM2 DQX1 DR1 DRC11 DTYMK DUSP14 DUSP3 DUSP9 DVL2 DYNLT2B DYNLT3 DYRK3 EAF1 EBF4 ECHDC2 ECHDC3 ECHS1 ECM2 ECPAS EDIL3 EDNRA EEA1 EEF1D EFCAB11 EFCAB14 EGFL7 EGLN3 EGR1 EHBP1L1 EHD4 EI24 EIF1AY EIF2AK3 EIF2B3 EIF2S1 EIF3J EIF3M EIF4E2 EIF4E3 EIF5A2 ELAVL1 ELK3 ELOA ELOVL4 ELOVL6 EMB EMC1 EMC9 EME1 EME2 EMILIN1 EMILIN2 EML1 EMP3 ENDOG ENPEP ENPP4 ENTR1 EOGT EPB41L2 EPB41L3 EPB41L4A EPB41L4B EPHB3 EPHB6 EPHX1 EPHX3 EPPK1 EPS8 EPSTI1 ERAP2 ERCC6L2 ERH ERI2 ERI3 ERICH2 ERMP1 ERP27 ERVMER34-1 ESM1 ETNK2 ETS1 ETV4 EVC2 EVI2A EXD2 EXOC2 EXOC5 EXOC6 EXOSC10 EXOSC6 F12 F2RL1 F3 FAAH FABP5 FABP6 FADS2 FAHD1 FAM107B FAM117B FAM131C FAM13A FAM168A FAM171A1 FAM76A FAP FASTK FAXC FBH1 FBLN2 FBN1 FBXL3 FBXO2 FBXO22 FBXO28 FBXO36 FCER1G FCF1 FCGR2A FCGR3A FCSK FDFT1 FES FGF11 FGL2 FHDC1 FHIP1B FHIP2A FHL2 FHOD3 FIBIN FIBP FILIP1L FKBP10 FKBP7 FKTN FLRT3 FLVCR1 FMC1 FMOD FNDC1 FNDC10 FNDC3B FOLR1 FOXE1 FOXN1 FOXP2 FPR3 FRAS1 FRYL FTL FUBP3 FUT2 FUT3 FYB1 FZD10 FZD7 G2E3 G6PD GABRR1 GALE GALNT6 GAMT GANC GAP43 GAPVD1 GAR1 GAREM2 GAS1 GAS7 GASK1B GATA6 GBP2 GBP4 GBP5 GCAT GCLC GCLM GCNT2 GCSH GDAP1 GEMIN4 GEMIN7 GEN1 GFI1 GFPT2 GGPS1 GGT5 GGT6 GIMAP2 GIMAP4 GIMAP7 GIT2 GJA5 GJB2 GJB6 GJB7 GLB1L2 GLE1 GLI3 GLIPR2 GLT8D2 GMPPA GNAL GNAZ GNB4 GNG2 GOLGA6L9 GOLGA8A GOLGA8B GPATCH2 GPC3 GPD2 GPN2 GPR15LG GPR160 GPR176 GPR27 GPR34 GPR68 GPSM2 GPX3 GPX8 GREM1 GRIP1 GSDME GSR GSTA1 GSTA4 GSTO2 GTF3C5 GUCY1A1 GYG2 H2AC25 H2AC8 H3C10 H3C6 H4C8 H4C9 HAAO HACD1 HACD3 HAP1 HAPLN3 HAUS2 HAUS8 HAVCR2 HBB HBEGF HCFC2 HCK HCLS1 HDAC1 HDGFL2 HDLBP HEPH HERC5 HERC6 HES2 HES4 HEY1 HIC1 HK1 HK2 HLA-B HLA-C HLA-DMB HLA-DOA HLA-DPA1 HLA-DQA1 HLA-DQB1 HLA-E HLA-F HLF HMBS HMG20B HMGA2 HMGB1 HMGCL HMGN5 HNRNPA2B1 HORMAD1 HOXA10 HOXA4 HOXC10 HOXC8 HOXD10 HOXD11 HOXD13 HOXD8 HOXD9 HPN HPRT1 HR HS6ST2 HSD11B1 HSF4 HSP90AA1 HSPA1B HSPA4L HSPB8 HSPH1 HTATIP2 HTRA1 HTRA2 HTRA3 HYAL1 ICA1 ICAM1 IER5 IFI27 IFI27L1 IFI44 IFIT3 IFNAR1 IGLL5 IGSF11 IGSF9 IKZF3 IKZF4 IL10RA IL18 IL1RN IL20RB IL2RB IL7R ILK IMPA2 ING5 INHBA INPP5E INTS10 IPO7 IPPK IQCB1 IQGAP2 IRAG1 IRAK4 IREB2 IRF9 IRS1 IRX4 IRX6 ISCA2 ISL2 ISM1 ISYNA1 ITGA1 ITGA5 ITGBL1 ITPRIPL1 IVL JAG2 JAZF1 JDP2 JHY JRK JUN KANK2 KARS1 KCNG1 KCNJ15 KDM5D KDM7A KEAP1 KHDC1 KHK KIAA1549 KICS2 KIF1C KIF20A KIF22 KIF26B KIF2C KIFC3 KLC2 KLF10 KLF7 KLF8 KLHDC9 KLHL11 KLHL13 KLHL29 KLHL3 KLHL36 KLK10 KLK11 KLK8 KLRG2 KMT5A KNSTRN KRI1 KRT13 KRT14 KRT6C KRT7 L2HGDH L3MBTL4 LAIR1 LAMA1 LAMA2 LAMA4 LANCL1 LAP3 LARP4 LARP7 LAYN LCK LCMT2 LCN2 LCP1 LCP2 LENG8 LEO1 LEPROTL1 LGALS7B LHFPL6 LHPP LIG1 LIG3 LILRB2 LIMCH1 LIMK2 LIPH LLGL2 LMBR1 LMF1 LMO4 LMOD1 LOC102724023 LOC102724594 LOXL1 LOXL2 LOXL4 LPIN1 LRFN1 LRG1 LRR1 LRRC15 LRRC32 LRRC4 LRRC40 LRRC57 LRRC8A LRRC8D LRRN1 LSM12 LSM8 LTF LTV1 LURAP1 LURAP1L LY6D LY6K LY75 LY86 LYLDT1 LYPLA2 LZTS3 MAD2L2 MAF MAFG MAGEA1 MAGEA11 MAGEA3 MAGEA4 MAGEA6 MALL MAN1A1 MAN2B1 MANBAL MANEAL MAP1B MAP2 MAP2K6 MAP3K21 MAP3K6 MAP3K9 MAP4K2 MAP7D2 MAPK10 MAPK1IP1L MAPKAP1 MAPKAPK2 MARVELD3 MATN2 MCM10 MCOLN2 MCOLN3 MCTP1 ME1 MEAK7 MECOM MECR MEGF6 MEGF9 MELTF MEOX2 MESD METTL27 MFAP1 MFN2 MFSD8 MGAT4A MGP MICAL2 MICB MIDN MIER1 MILR1 MITF MIX23 MKRN3 MLLT11 MLPH MLST8 MLYCD MMADHC MMP1 MMP10 MMP14 MMP2 MMP3 MMS19 MMS22L MN1 MNAT1 MND1 MNDA MOB3A MOCS1 MPEG1 MPLKIP MPND MPV17L MRAP2 MRAS MRC2 MRPL18 MRPL19 MRPL28 MRPL30 MRPL37 MRPL43 MRPL47 MRPS14 MRPS2 MRPS28 MRPS34 MRPS7 MRRF MS4A4A MS4A6A MS4A7 MSANTD3 MSI1 MSR1 MST1R MT1E MT2A MTCL1 MTFMT MTFR2 MTHFS MTHFSD MTMR14 MUC1 MVB12B MVD MXI1 MXRA5 MXRA8 MYEF2 MYL9 MYO19 MYO5B MYO9B MZB1 N4BP2L1 NAA20 NAA50 NAA60 NALF2 NANP NAP1L2 NAPSA NARS1 NAV1 NAXE NCAPH2 NCBP2 NCCRP1 NCKAP5L NCOA7 NDEL1 NDN NDRG4 NDST2 NDUFAF4 NDUFB10 NDUFB9 NECTIN3 NEIL1 NELL2 NFE2L2 NGEF NHLRC1 NHP2 NID2 NIT2 NKAIN2 NKX2-5 NLE1 NLGN4Y NLRC5 NLRP1 NLRX1 NMB NME2 NMRK1 NOB1 NOC2L NOLC1 NOPCHAP1 NPDC1 NPIPA5 NPIPB15 NPM2 NPTN NPTXR NQO1 NR2C1 NRCAM NRN1 NRROS NSG1 NSUN4 NSUN7 NT5C3B NTN1 NTN4 NTRK2 NTS NUBP2 NUDC NUDT11 NUDT8 NUP188 NUP214 NUP35 NUP37 NUTF2 NYNRIN OAS1 OAS2 OAS3 ODF2L OGFR OLFM1 OLFML1 OLFML3 OOEP OPTN OSGIN1 OTUD4 OVOL1 P2RY1 P2RY11 P2RY2 P3H2 PALM PAN3 PANX2 PARP3 PARPBP PAWR PAX8 PCCB PCDH1 PCDH19 PCDH7 PCDHB11 PCNX1 PCOLCE PCSK9 PCYT1A PDCD10 PDCD2L PDGFRA PDGFRB PDGFRL PDLIM3 PDP1 PDP2 PDPK1 PDPN PDZK1IP1 PEG10 PELI2 PEMT PEX11A PEX39 PFKFB3 PGAP2 PGBD1 PGD PGLYRP3 PGM2L1 PHAF1 PHF11 PHF20L1 PHF23 PHLDA1 PHLDB2 PHLPP1 PHYHD1 PI3 PIDD1 PIF1 PIGN PIGR PIK3AP1 PIK3R4 PIM2 PIP4P2 PKN3 PLA2G4F PLA2G6 PLA2R1 PLAAT1 PLAG1 PLAGL1 PLBD1 PLCB4 PLEKHA4 PLEKHF1 PLEKHG4 PLEKHG4B PLEKHH2 PLEKHO2 PLOD2 PLPP4 PLXNA2 PLXNC1 PMEPA1 PNCK PNMA8A PNPT1 POC1B PODN PODNL1 POLDIP2 POLE2 POLE3 POLR2C POM121C POMGNT1 POP5 POPDC3 POSTN POU6F2 PPM1H PPM1K PPM1L PPP1R12C PPP1R7 PPP2R2C PPP2R2D PPP2R5A PPP2R5E PPP3CB PPP6C PRCC PRDM1 PRELID3A PRELP PRIM1 PRIMA1 PRKAA2 PRKCQ PRKD1 PRKX PRMT3 PRMT9 PROM2 PROSER2 PRPF4 PRPF40B PRR12 PRR15 PRSS12 PRSS2 PRSS21 PRSS23 PSMA3 PSMB10 PSMB7 PSMC5 PSMC6 PSMD11 PSMD7 PTAFR PTAR1 PTCD3 PTDSS1 PTGES2 PTGIS PTGS1 PTGS2 PTK6 PTMS PTN PTP4A2 PTPN2 PTPRH PTRH2 PUS1 PUS3 PXDN PYGB PYGO1 QSER1 QTRT2 R3HDM4 RAB14 RAB17 RAB38 RAB40B RAB40C RAB5IF RAB6B RABEP1 RABL3 RAC3 RAD23A RAD51D RADX RAET1L RAI14 RALGPS1 RAPGEFL1 RARB RASEF RASGEF1A RASSF10 RASSF5 RASSF9 RBM18 RBM3 RBM43 RBM47 RBM7 RBMS3 RBP7 RCCD1 RCN3 RCOR1 RCOR2 REEP4 RENBP REXO2 RFLNA RGMA RGS1 RHCG RHOB RHOG RHOT2 RIOK1 RIT1 RMI1 RMND5A RNASE6 RNASEH1 RNASEH2A RNF128 RNF144A RNF168 RNF181 RNF20 RNF26 RNF39 RNPS1 ROR2 ROS1 RPE RPF2 RPH3AL RPL13 RPL26 RPL29 RPL35A RPL6 RPL7 RPL9 RPLP2 RPP38 RPP40 RPS15 RPS20 RPS27 RPS4Y1 RPS7 RRAS RRM1 RTF1 RTN2 RUMY2 RUNX2 RUSC1 RWDD3 S100A7 S100A8 S100A9 S100P S1PR2 SACK1A SACK1C SACK1E SALL2 SAMD12 SAMD9L SAMHD1 SAMM50 SAP30L SBNO2 SBSN SC5D SCAMP3 SCAPER SCARF2 SCEL SCGB1A1 SCGB3A1 SCGB3A2 SCML2 SCNN1A SCNN1B SCRN3 SDCBP2 SDK1 SDK2 SDR16C5 SEC24A SEC24D SEC61A1 SECISBP2 SECTM1 SEH1L SELENBP1 SEMA4D SEMA6A SEMA6B SEMA6D SENP3 SENP5 SERBP1 SERINC5 SERPINB13 SERPINB2 SERPINB3 SERPINB4 SERPINE1 SET SETBP1 SETX SFRP4 SFTA2 SFTPA1 SFTPA2 SFTPB SFTPD SGSM2 SGTA SH3GLB1 SH3TC1 SH3YL1 SHISA2 SHOC2 SIAH2 SIDT2 SIGLEC14 SIKE1 SIRT7 SIX2 SKAP1 SKI SLAMF8 SLBP SLC11A2 SLC15A3 SLC16A14 SLC16A9 SLC17A9 SLC1A1 SLC20A1 SLC20A2 SLC24A3 SLC25A29 SLC25A3 SLC25A30 SLC25A6 SLC27A2 SLC28A3 SLC29A1 SLC29A4 SLC2A9 SLC34A2 SLC35D1 SLC35E1 SLC35G2 SLC38A5 SLC39A1 SLC3A2 SLC40A1 SLC43A2 SLC44A3 SLC44A4 SLC48A1 SLC49A3 SLC4A11 SLC4A3 SLC68A1 SLC6A14 SLC71A2 SLC75A1 SLC7A11 SLC7A4 SLC7A8 SLCO2B1 SLCO3A1 SLCO4C1 SLIRP SLITRK6 SMC2 SMDT1 SMG1 SMIM22 SMIM3 SMIM7 SMKR1 SMTN SNAPC2 SNCA SNRNP40 SNW1 SOCS7 SOHLH1 SOSTDC1 SOWAHC SOX21 SOX7 SOX9 SPARC SPAST SPATA7 SPC24 SPIN1 SPINDOC SPON1 SPOUT1 SPP1 SPPL2B SPRR1A SPRR1B SPRR2A SPRR2D SPRR2E SPRR3 SPRTN SPRYD4 SRGAP3 SRPX SRRM3 SRSF11 SRSF4 SSB SSBP1 SSC5D ST13 ST3GAL1 ST6GAL1 ST6GALNAC1 ST8SIA4 STAC3 STARD7 STAT1 STEAP1B STING1 STK17B STMN3 STON1 STOX2 STPG1 STRBP STRN3 STX2 STXBP1 STYK1 STYX SULF1 SULT2B1 SURF2 SUSD1 SUV39H2 SV2A SYDE1 SYF2 SYNDIG1 SYNPO SYT17 SZRD1 SZT2 TACC2 TADA2A TAF1A TAF1C TAF5 TAFA5 TAGLN TALDO1 TAP1 TAX1BP3 TBC1D13 TBC1D2B TBC1D7-LOC100130357 TBCE TBL1X TBX1 TBX18 TBXAS1 TCP1 TCTN2 TDRD5 TDRD7 TEDC2 TELO2 TENM2 TENM4 TEX10 TGFB1I1 TGFB3 TGFBR3 TGS1 THBD THOC3 THY1 TIMM23B TIMM29 TINAGL1 TINCR TIPARP TIPE2 TIPIN TKFC TKT TLCD4 TLE2 TLN2 TLR3 TLR4 TMC5 TMCC2 TMEM106C TMEM126A TMEM132A TMEM143 TMEM154 TMEM158 TMEM176A TMEM176B TMEM184A TMEM192 TMEM200B TMEM203 TMEM204 TMEM222 TMEM234 TMEM250 TMEM38B TMEM45B TMEM47 TMEM50A TMEM53 TMEM62 TMEM79 TMEM92 TMOD3 TMPO TMPRSS11D TMPRSS11E TMPRSS2 TMTC1 TMTC2 TNC TNFAIP6 TNFRSF10D TNFRSF12A TNFRSF17 TNFRSF18 TNFRSF21 TNFRSF25 TNFSF13 TNFSF13B TNNI1 TNNT1 TNS3 TOR1B TOR4A TP53 TP53INP2 TPM1 TPP1 TPPP TPRG1L TPRKB TPSAB1 TRAPPC11 TRAPPC2L TRIAP1 TRIB3 TRIM16 TRIM21 TRIM22 TRIM45 TRIM59 TRIM7 TRMO TRPM4 TRUB1 TRUB2 TSEN15 TSHZ3 TSPAN1 TSPAN18 TSPAN33 TSPAN4 TSPAN7 TSPYL2 TSSC4 TTC21B TTC27 TTC28 TTC32 TTC33 TTC9 TUBA1B TUBGCP4 TUBGCP6 TUT7 TWIST1 TWNK TXN TXNL4A TXNRD1 UAP1L1 UBA6 UBAC1 UBE2D3 UBE4A UBN1 UBQLN1 UBXN2A UBXN6 UBXN7 UCHL1 UCHL5 UCK1 UFSP1 UGT1A6 UGT8 ULBP2 ULBP3 ULK2 UNC119 UNG UNK UPK1B UQCRH USH1G USP39 USP46 USP48 USP6NL USP8 USP9Y UTRN UTY VAMP1 VAV1 VAV3 VAX2 VCAN VCPKMT VDR VIM VKORC1 VPS11 VPS25 VPS26C VPS37D VPS4B VPS52 VSIG10 VSIG2 VSIG4 VTCN1 VTI1A VWA5A WAS WASF1 WASHC1 WASHC2A WBP1L WDCP WDR48 WDR5 WDR73 WIPF3 WNT2 WNT3A WNT5A WNT5B WNT9A XAF1 XG XKR6 XPC XPOT XRCC2 XRRA1 XYLT1 YAF2 YWHAQ ZBED4 ZBTB26 ZBTB43 ZBTB6 ZBTB7C ZC3H3 ZCCHC17 ZCCHC24 ZDBF2 ZDHHC5 ZEB1 ZEB2 ZFAND5 ZFP28 ZFP3 ZFP36L2 ZFP41 ZFTRAF1 ZFY ZGRF1 ZIC2 ZIC5 ZKSCAN4 ZMYND19 ZNF143 ZNF215 ZNF229 ZNF250 ZNF254 ZNF274 ZNF280B ZNF280C ZNF300 ZNF317 ZNF319 ZNF320 ZNF324 ZNF347 ZNF367 ZNF415 ZNF429 ZNF443 ZNF470 ZNF473 ZNF488 ZNF512 ZNF528 ZNF589 ZNF597 ZNF608 ZNF618 ZNF624 ZNF669 ZNF692 ZNF695 ZNF701 ZNF711 ZNF717 ZNF76 ZNF784 ZNF791 ZNF83 ZNF837 ZNF844 ZNF853 ZNF880 ZNF91 ZNHIT3 ZRANB3 ZSCAN18 ZSCAN26 ZSCAN9 ZWILCH
